Paper: PMC10835002
Source: Rummagene, which extracts columns of genes from supplementary tables. Genes are given as human symbols even where the study used another organism, and not in the table's order.

Column: main.nxml-Table_1-Protein_identified
Genes (18): AGK, MUL1, GNAI2, RPN2, SRPRB, PGRMC2, VAPB, ATP5F1A, TMEM43, CAMLG, RALA, PRDX1, PGRMC1, MBOAT7, BSG, VDAC2, BCAP31, CKAP4

Column: mmc2.xlsx-All_Fwd_4_0_Rev_0_4-Gene_Symbol
Genes (25): BSG, BZW2, ATP5F1A, IMMT, TMPO, MUL1, CAMLG, PGRMC1, CHCHD3, SLC25A3, RPN2, SRPRB, SLC25A6, VDAC2, SLC16A1, PRDX1, BCAP31, TMEM43, VAPB, CKAP4, SLC25A5, GNAI2, AGK, PGRMC2, RALA

Column: mmc2.xlsx-Forward_SILAC_1-Gene_Symbol
Genes (153): KRT10, SLC25A6, BSG, RPS3A, HACL2, RPS5, RPL7A, PGAM5, VDAC2, HNRNPU, KRT9, TUBB2B, KRT77, HSP90AB1, PGRMC2, PGRMC1, DDX21, RPL6, KRT6A, RALA, MUL1, SLC16A1, RPS9, HNRNPH1, KRT5, SERBP1, RPL11, PREB, RPL18, ACTA1, TUBB, RPS16, TECR, GOLIM4, SRPRB, RPS23, RPLP0, WDR77, RPLP1, SPINDOC, SF3B2, KCTD5, CAMLG, RPS10-NUDT3, PCBP2, RPL7, KCTD17, HSPA9, SRSF3, RPL23, ALB, HNRNPK, HSPA8, RPSA, YBX1, ILF2, LRRC59, RPL3, NUCLEOLIN, RPS7, PABPC4, RPL21, SLC25A5, RPS2, KRT16, RPL5, ALDH3A2, KIF11, RPS24, PPM1B, CANX, VAPB, STK38, RPS4X, TUBA1B, RPS15A, RIOK1, RPL13, ESYT2, RPL12, ATP5F1B, KRT14, ABCD3, RPS3, RPL18A, RPN2, CKAP4, SSR1, RPL8, RPL30, RPS6, CHP1, KCTD2, SLC3A2, RPL14, PRSS1, OCIAD1, RPL4, SEC62, AGK, HNRNPH2, PRMT5, RPL27, RPS15, DHX9, TXN, MTDH, THRAP3, HSPA5, TXNDC12, GNAI2, DDOST, TUBB4B, RPL27A, RBM10, SND1, BZW2, SLC25A3, AIFM1, TOMM20, RPL9, ALYREF, IMMT, YME1L1, CLNS1A, KRT2, GNAI3, ATP5F1A, STOML2, EIF6, C1QBP, CHCHD3, KRT17, NPM1, HRNR, EIF4B, QPCTL, KRT1, HSPD1, HNRNPM, SF3B1, EEF1A1, TMEM43, RPLP2, RPS8, ACTB, MARCKSL1, RPL15, VAPA, RPS18, TMPO, PRDX1, ADPGK

Column: mmc2.xlsx-Reverse_SILAC_1-Gene_Symbol
Genes (97): RPS2, ATP5F1A, PGRMC2, KRT14, PRMT5, SLC25A3, RPL13, KRT9, CKAP4, FLG2, MARCKSL1, RPL15, MUL1, RPL9, C1QBP, TMPO, DSG1, RPS4X, HRNR, RPS23, HSPA5, RPLP2, ERH, HSPD1, VDAC3, KCTD17, HNRNPH1, KRT77, RPS14, AIFM1, STK38, BCAP31, KRT6B, MTDH, KRT1, KRT2, VDAC2, KRT78, ACTA1, RPL18, DDOST, KRT16, RPS5, HSPA8, EI24, RPL7, RPL18A, SRPRB, DHX9, DCD, DSP, SLC16A1, JUP, GNAI2, TUBA1C, RPL11, IMMT, CHCHD3, MGST3, KRT17, WDR77, PGRMC1, AGK, SLC25A6, SND1, RPL10A, RPS10-NUDT3, RPLP0, RPS7, KIF11, RPS8, NUCLEOLIN, MBOAT7, COXFA4, RALA, KRT6A, TMEM43, ALB, KRT5, CSTA, VAPB, BSG, RPN2, PRSS1, KRT10, BZW2, RPL6, ALYREF, PRDX1, RPS15, SLC25A5, RPL3, ADPGK, TUBB, GAPDH, KCTD5, HSPA9

Column: mmc2.xlsx-Forward_SILAC_2-Gene_Symbol
Genes (184): TUBA1C, GNAI2, KRT6A, RPL3, RPLP0, VAPB, HACL2, TUBA1B, SAMM50, SPIN1, UBA52, ACTBL2, SLC25A6, KRT1, RPL7, SLC3A2, YME1L1, RIOK1, RPN2, VDAC2, RPL38, PRMT5, NUCLEOLIN, CYB5B, HSPA9, RPS14, TMX3, EMD, YBX1, KRT14, PRDX1, SPINDOC, TXN, RPL8, SF3B2, TAB1, MOGS, TUBB2A, RBM10, OCIAD1, KRT16, HNRNPL, PDIA6, RPLP2, KCTD2, HNRNPK, RPS3, ACTB, KCTD5, PGRMC2, HNRNPU, WDR77, TUFM, ALB, VDAC1, PRSS1, HSPA8, RPLP1, TUBB4B, SND1, KRT5, HSPD1, RPL24, EIF4B, SRPRB, RPL18, SF3A1, GNAI3, HNRNPH1, RPS8, SLC25A5, HMOX2, ALDH3A2, TUBB6, EEF1G, QPCTL, STK38, HADHA, TRIM21, BSG, VAPA, FIP1L1, KIF11, SLC25A3, MUL1, RPS4X, CAMLG, KRT2, SF3B1, PFKFB3, RAP1A, ABCD3, MARCKSL1, LBR, BRI3BP, HSD17B10, TECR, PPM1B, FUS, CKAP4, RPL14, SERBP1, SCFD1, MBOAT7, GOLIM4, ATP1A1, ARL6IP5, RPL19, MLEC, HNRNPM, PREB, VDAC3, TUBB8, DDX5, BCAP31, HSPA5, STK38L, LRRC59, MTDH, SLC25A11, THRAP3, ESYT2, ADPGK, TMPO, AGK, RPL15, GNB2, ATP5F1A, RPS16, PGAM5, HRNR, RPL27, EEF1A1, RPS18, CLNS1A, CHP1, PCBP1, RPL13, KRT17, NPM1, UQCRH, SEC62, ACTA1, PACC1, RPL21, DDOST, CHCHD3, HNRNPF, HSP90AB1, RPS3A, ATP5F1B, EI24, RPL27A, TXNDC12, RPS6, TUBB3, RPL7A, C1QBP, KRT10, GNB1, IMMT, DDX17, KRT9, EXOG, PABPC1, KCTD17, BZW2, SRSF3, RPL23, FAR1, PGRMC1, DHRS7B, GOLM1, COPRS, KRT6B, KRT77, SLC16A1, RPL4, SRRM2, TMEM43, SSR1, RPS23, TUBB, RALA

Column: mmc2.xlsx-Reverse_SILAC_2-Gene_Symbol
Genes (88): KRT14, VDAC2, BCAP31, RPL27A, H2BC5, NME1, RPL9, PRMT5, KRT2, TMEM43, RPL6, RPL15, WDR77, KRT5, RPL3, RPS5, RPL19, RPS24, SRPRB, HSPA8, VTI1B, RPL18A, BZW2, IMMT, NPM1, EEF1A2, PGRMC1, MARCKSL1, ACTB, NUCLEOLIN, TMPO, KIF11, KRT6B, ESYT2, RPL24, RPLP2, RPL18, ALYREF, SND1, KCTD5, ATP5F1A, QPCTL, ALB, TUBB, RPL5, RPL7, RPS23, CKAP4, KRT77, HSPD1, HSPA9, RPS4X, RPS8, RPL8, RPS10-NUDT3, MTDH, RPS3, RPS14, CHCHD3, KRT10, RPS7, KRT17, RALB, KRT6A, CAMLG, RPL13, KRT1, HSPA5, RPS2, RPS6, KRT16, ATP5F1D, RPL11, TUBB4B, RPL4, TUBA1A, RPS3A, RPL7A, HNRNPK, RPLP0, RPL23A, RPL14, RPL21, KRT9, CLNS1A, VDAC3, RPL30, RBM10
